Paper: PMC6360236
Gene lists read by software from the paper's tables and supplementary files (Rummagene). Names were converted to human gene symbols, whatever the organism studied; row order is not kept.

Column: TCA-10-352.nxml--Lesion_Gene
Caption: the apical segment of the upper lobe of the right lung were 39.3% and **2**  Comparison of gene detection resultsNodule in the apical segment of the upper lobe of the right lungEGFRNodule in the anterior segment of the upper lobe of the right lungParavertebral nodule in the lower lobe of the right lungNPM1Subpleural nodule in the lower lobe of the right lungBreast lesionPTENC11orf30GATA3GRIN2AFGFR1BRD2TOP1NOTCH4CUL3TSC2KDM6ABlood specimenFH
Genes (14): PTEN FGFR1 KDM6A NOTCH4 CUL3 GATA3 TSC2 EGFR TOP1 NPM1 BRD2 EMSY FH GRIN2A
